Gene lists read by software from the paper's tables and supplementary files (Rummagene). Names were converted to human gene symbols, whatever the organism studied; row order is not kept.

Genes (9): C3 C4A CD1A CD4 F3 F7 F8 SLC10A4 SLC25A5
Column: brainsci-14-00987.nxml-Table_2-Unnamed_0; brainsci-14-00987.nxml-Table_3-Unnamed_0; brainsci-14-00987.nxml-Table_4-Unnamed_0; brainsci-14-00987.nxml-Table_5-Unnamed_0

Paper: PMC11505710
